Paper: PMC5420147
Gene lists read by software from the paper's tables and supplementary files (Rummagene). Names were converted to human gene symbols, whatever the organism studied; row order is not kept.

Column: 12866_2017_Article_1017.nxml--Drug_abbreviation
Caption: The **1**  Summary of antibiotics used in three-drug experimentsCLIERYCHLFUSGENTOBSTRDOXFOXAMPVANNTRCPRTMP
Genes (8): CLU, EMP1, FUS, NTSR1, POR, STATH, TNIP1, TOB1
